Paper: PMC3831520
Gene lists read by software from the paper's tables and supplementary files (Rummagene). Names were converted to human gene symbols, whatever the organism studied; row order is not kept.

Column: v1.xml-Table_1-Cytokine
Genes (6): IL10 IL17A IL2 IL6 IL7 TNF
